Source: Rummagene, which extracts columns of genes from supplementary tables. Genes are given as human symbols even where the study used another organism, and not in the table's order.

Genes (5): NLGN2, EGFR, ATAD1, SHANK2, CCR2
Column: Table_2.docx-0-Gene
Caption: GRIK3, and TSHZ3. These 14 genes and their corresponding coefficients were sorted out in **Supplementary Table 2**  Click here for additional data file

Genes (31): PTK2B, NTRK1, HTR1B, GRIK2, CCL2, RELN, RAB3GAP1, CACNG3, ADORA2A, CACNG7, NLGN1, CACNG4, GRIK3, OXTR, SHANK1, NLGN2, CACNG8, STXBP1, EGFR, DRD1, KMO, ADCYAP1, TSHZ3, NLGN3, ATAD1, CACNG2, TNR, HTR2A, SHANK3, DRD3, SHANK2
Column: Table_1.docx-1-DRD2
Caption: in Figures 1A,B. Upregulated and downregulated GSRGs and corresponding logFC values were arranged in **Supplementary Table 1**  Click here for additional data file

Genes (10): ADORA1, GRIK2, KMO, EGFR, DRD2, NPY2R, SHANK2, GRIK3, TSHZ3, CCR2
Column: fnmol-14-720899.nxml--Unnamed_0
Caption: the training and validation sets (Figures 10A–H). The K–M survival analysis of 14 genes (**Table 2**)  K–M survival analysis of 14 GSRS genes in TCGA and CGGAADORA1ATAD1CCR2DRD2EGFRGRIK2GRIK3KMONLGN2NPY2ROXTRSHANK2TNRTSHZ3

Paper: PMC8581158
